Paper: PMC4926420
Source: Rummagene, which extracts columns of genes from supplementary tables. Genes are given as human symbols even where the study used another organism, and not in the table's order.

Column: ijms-17-00886-s001.xls-Table_S6-Table_S6_Full_table_list_of_the_progressively_deregulated_DEGs_from_stage_I_to_IV
Caption: Click here for additional data file
Genes (180): ABCG4, ACSL6, ADNP2, AIRIM, AKAP4, ANAPC2, ANKZF1, ANXA13, APOBEC1, APOC3, AR, ATIC, ATP1B1, BCAS2, BCL3, BICD2, BRPF1, BUB1, C1QL1, C1orf54, C3, C6orf15, CALCOCO1, CARD9, CBX1, CCDC22, CCNO, CD2, CD3G, CD86, CEACAM6, CENPT, CHGA, CHI3L1, CHODL, CLDN7, CNTN6, COL4A1, CRABP2, CRYGD, CRYL1, CS, CTSC, CUL2, CYP1A1, CYP27B1, DAO, DCXR, DEFA4, DHX15, DLG3, DNAJB12, DNAJB2, EFNB1, EHBP1, EIF3F, EIPR1, EN1, ENPP4, ERO1B, ETF1, EXOSC8, FAM131B, FCGBP, FKBPL, FRY, FXYD3, G6PC2, GCNT3, GFRA1, GNAT1, GPD2, GPR37, GTF2IRD1, HTR3A, HTR4, IGFALS, INSIG2, INSR, JMJD6, KATNA1, KPNA1, LAP3, LEPROT, LETMD1, LHX1, LMAN1L, LY6G6C, LYZ, MAP2K3, MCHR1, MCM5, MED15, MED18, METAP1, MKRN1, MORC4, MORF4L1, MRFAP1L1, MUC13, MYL2, NARF, NDUFA1, NEIL3, NFAT5, NKG7, NOC3L, NOX3, NPHP4, OASL, OR1G1, P2RX6, P2RY10, PADI3, PAFAH2, PARP16, PCBD1, PCOLCE2, PDCD6IP, PDHB, PLCD1, POLR2G, PRRX2, PRSS21, PTER, PTPN12, PTS, RAB11FIP2, RAB25, RAB38, RAB9A, RBX1, RETREG3, RIOK2, RPL23, SEC11A, SEC22B, SEC31B, SEPHS2, SETD2, SH3BP2, SHLD2, SIGLEC8, SKP1, SLC16A2, SLC17A5, SLC17A7, SLC22A14, SLC22A5, SLC25A13, SLC25A3, SLC30A3, SLC75A1, SLC9A3, SOX12, SPRR1B, SRPRA, STARD3, STAT2, STK3, STX10, SULT2A1, TAGLN3, TESK2, THUMPD2, TM4SF20, TMEM40, TPP1, TYROBP, UBE2D1, UBQLN2, UFC1, UPK1B, VAMP8, VANGL1, VKORC1, WDR13, WDR74, YIPF5, ZNF235
